Paper: PMC8164250
Source: Rummagene, which extracts columns of genes from supplementary tables. Genes are given as human symbols even where the study used another organism, and not in the table's order.

Column: 40168_2021_1011_MOESM2_ESM.docx-4-Cytokine
Caption: A subset of twenty-seven of the **1**  Additional file 1: Supplementary Table 1. Patient characteristics of the bariatric surgery cohort at baseline (n=27), and where indicated, for serial sample collection timepoints: 3 months post-surgery (n=22) and 6 months post-surgery (n=19). Supplementary Table 2. Prevalence of genus group according to BMI subcategories, diabetes and insulin resistance status in the total population at baseline sampling (n=109). Supplementary Table 3. Sensitivity analyses of the prevalence of each genus group present in the total population at baseline sampling according to obesity status: excluding women who had sexual intercourse less than 48 hours prior to sample collection; who had taken antibiotics within the 2 weeks prior to sample collection; premenopausal women only; premenopausal women excluding those taking OCP; postmenopausal women only; postmenopausal women excluding those taking HRT. Supplementary Table 4. Richness and Diversity Indices for whole patient cohort. Supplementary Table 5. Cytokine expression level according to obesity status of women in the total population, taken at baseline sampling. Supplementary Table 6. Summary of weight loss and serum marker changes from baseline (day of surgery) to 6-month follow-up in bariatric surgery cohort, with sensitivity analysis which excludes premenopausal women using the oral contraceptive pill and postmenopausal women using hormone replacement therapy. Supplementary Figure 1. Linear discriminant analysis effect size (LefSe) modelling identified vaginal microbiota biomarkers based on difference in obesity status, according to relative taxonomic abundance through all taxonomic levels. a) Cladogram representing taxa with different abundance according to obesity status in samples collected at baseline (n=109). The size of the circle is proportionate to the abundance of taxon present, yellow circles characterise non-significant differences in abundance at each taxonomic level, red/green coloured circles represent significant differences in abundance between non-obese and obese categories. b) Histogram of linear discriminant analysis (LDA) scores computed for features differentially abundant between non-obese and obese women. Relative abundance counts of Actinobacteria, Bacteroidetes and Prevotella were found to be significantly over-represented in obese women, whereas Bacilli (Lactobacillales) were enriched in non-obese samples (n=109, Welch’s t-test, LDA score greater than 2 used to determine discriminative features). Key: LDA score; linear discriminant analysis score. Supplementary Figure 2. Local cervicovaginal cytokine levels in the bariatric surgery cohort at baseline sampling (n=27) and 6 months post-surgery (n=21) did not show any significant changes. Supplementary Figure 3. Individual longitudinal profiling of Lactobacillus presence in the bariatric cohort (n=27) (P1 = patient number 1), according to menopause status. Each longitudinal sample was assigned to a  [...]
Genes (5): IFNA1, IL1B, IL4, IL6, TNF
